Gene lists read by software from the paper's tables and supplementary files (Rummagene). Names were converted to human gene symbols, whatever the organism studied; row order is not kept.

Genes (12): CDH1, CDH2, EZR, ITGA5, ITGAV, ITGB1, ITGB3, MSN, RDX, SNAI1, TGFB1, TWIST1
Column: 12958_2023_1062_MOESM2_ESM.docx-0-Gene_symbol
Caption: A total of 70 blastocysts cultured for **1**  Additional file 2: Table 1. TaqMan Gene Expression Assay used for quantification of mRNA expression. Table 2. Multiple linear regression analysis coefficients for outgrowth area

Paper: PMC9847091
